Paper: PMC11261152
Source: Rummagene, which extracts columns of genes from supplementary tables. Genes are given as human symbols even where the study used another organism, and not in the table's order.

Column: main.nxml-Table_1-Gene
Genes (9): PMAIP1, ACSL1, FTH1, ALDH2, GAPDH, PPIF, BCL2A1, COXFA4L3, PRSS35
